Paper: PMC10051335
Source: Rummagene, which extracts columns of genes from supplementary tables. Genes are given as human symbols even where the study used another organism, and not in the table's order.

Column: jpm-13-00508.nxml--Genomic_Alterations
Genes (7): ASXL1, BRCA1, CCND3, FGFR4, KDR, KIT, TP53
